Paper: PMC4907080
Gene lists read by software from the paper's tables and supplementary files (Rummagene). Names were converted to human gene symbols, whatever the organism studied; row order is not kept.

Column: 12864_2016_2804_MOESM6_ESM.xlsx-Peptidyl-prolyl_isomerases-Gene
Genes (5): PPIB, FKBP7, FKBP11, FKBP2, PPIG
